Paper: PMC13487194 (part 5 of 6)
Source: Rummagene, which extracts columns of genes from supplementary tables. Genes are given as human symbols even where the study used another organism, and not in the table's order.

Column: 41467_2026_75364_MOESM12_ESM.xlsx-T1-Unnamed_8
Genes (1686): KCNH8, SLC45A4, NUDT7, ANK1, WWC3, GLUL, SGIP1, JAK1, ST3GAL6, PALM2AKAP2, PIK3CG, MAN2B2, SH3TC1, NPPC, CDK19, CACNA1S, CYP7B1, IGFBP2, P2RX1, RNF7, VAV3, COL4A1, UMODL1, CA8, KIAA0232, SETD7, MEF2A, SHOC1, RNLS, LBH, SCHIP1, CST9, ROR1, TRIM9, MBP, CXCL13, CD44, KMT5A, KCTD16, CPLX2, STAM, ELAVL4, BAHCC1, ATG5, STT3B, RCL1, ZNF675, LEKR1, HLX, S100A16, C1orf226, EFR3A, MKLN1, PTTG1, SPINK1, CD9, GALNT7, ZNF322, TPST2, SLC7A11, PDLIM1, PBK, NLGN1, SUCO, ARPP21, RNGTT, XPNPEP1, RFTN1, TIMM21, RUSC2, CRYAA, THSD7A, AHDC1, GSAP, OPRK1, FBN1, CYB5R3, PI4KA, BPHL, FBXL13, RLN2, MAML3, ATP10A, MME, ZMIZ1, DPPA3, CDCA7L, RAI14, HS3ST3A1, TFE3, POU2F1, PLG, TMEM9, ST8SIA4, LHPP, RAPH1, SH2D1B, CLEC3A, IQSEC1, SNAP91, RASGEF1B, KIN, IL10, CTNNBIP1, DYNLT5, UFL1, NINJ2, SERINC1, ASIP, ITGB3BP, MECR, AKAP12, DAB2IP, RIPOR2, IGF1R, INTS4, TPX2, SLC2A12, RASA2, TMEM63C, LGALS8, MDGA1, RGS13, MYO7A, LIMK1, HECW2, KALRN, GRIP1, SP140L, OCA2, VDR, SLC17A4, OAS3, SLITRK5, MRTFA, FZR1, TYMS, CFAP299, NCAPG, FRY, RHBDD1, FOXO6, BLM, LDLRAD4, CETP, PCDH9, CRMP1, ALPK1, SMIM23, MALT1, TRH, SERINC5, TBC1D19, MRC1, PNRC2, KCNA5, ADGRG6, ZNF521, PCSK5, MS4A2, RIMKLB, ZNF19, SCN7A, MED12L, CDYL2, DNAH12, GK5, HIBADH, ZNF365, TIPE1, ATG4D, SPATA6, HLA-DMA, SRPRB, DIPK1B, TLE6, KDM3A, TOP1MT, TAPT1, EIPR1, NR1H4, ENOSF1, SPACA1, MREG, TOM1, CATSPER3, LRRC20, SCOC, GDA, MBOAT2, ACTRT2, MIPEP, FAR2, ZBTB18, CALR3, MAP3K5, SCARA5, IGF2R, CAMK4, NEURL1B, FOXN3, B4GALT1, GNAI1, ZFAT, REG3G, TTC6, ZNF141, TFDP2, GPR55, TMX1, KRT80, ME3, LOXL1, PLA2R1, GYPA, NAA15, SLC10A7, SERPINE2, AEBP1, SIL1, HS3ST1, PHACTR1, CERK, ATOH8, GALNT14, PYGB, MRAS, RPGR, GPR19, UBAC2, CSRNP3, PICK1, MGST2, DNAAF4, RGS2, GNAQ, FGFBP1, CCDC141, CPNE4, SLC9D1, S100A6, PXDN, REG1B, IGSF23, ADORA1, BMP3, GGTLC1, LRFN2, PKD2, CFDP1, STARD3NL, YPEL1, ELAPOR2, MCTP1, CEACAM3, C1orf21, CTBP2, CREB5, SESTD1, INSL6, SLC71A2, ITGA9, RPS6KA5, CCND2, SMC6, OTUD7A, SGK1, ALG1L2, MIGA1, GTF2F2, COL11A2, PAK5, ABI1, SMAD2, SELENOO, BCAS1, RAI1, MPPED2, CENPF, IFNE, BCAT1, TBCD, GALNT16, DIDO1, ANKS4B, MKKS, ZNF91, GGTLC2, BCOR, EVL, C9orf152, MAPKAP1, GRAMD1B, GCM1, MAN1A1, PRDM15, MED18, IBTK, VAT1L, ACOXL, TRIM14, ABTB3, CASK, CCNJL, SMURF1, FOS, CTNNBL1, HUS1, RAD51B, AMBP, RBM20, TMEM8B, CECR2, PDGFRL, KSR2, LRP1B, KLHDC4, RFX2, ARL4C, DPY19L2, CD96, MAGEF1, EFCC1, DEPDC7, MYOM1, NUP210, ANP32B, CTLA4, DAPK1, MAML2, ALLC, ELMO1, GAB3, RARA, SYNE3, B4GALT6, IGFBP7, PLCH1, CDKAL1, MRPL16, MICAL2, CLDN14, FNBP1L, ENOX1, EFNB1, ALCAM, NAV2, CGA, APBB2, IL1RAPL2, CHMP3, NDUFA12, RHPN1, CCBE1, CORO2B, CLCN5, TRMT6, TSPAN14, SV2C, AKR1C3, RNFT2, PEX5L, RGS3, SHROOM3, TMEM52B, MS4A13, B3GALT2, MPZL3, CELF2, OR2AK2, SYK, MTSS1, OR9K2, DLG5, LETM1, N4BP3, COPG2, DLK1, RSRC1, PAM, MCTP2, OSBPL3, MBOAT7, RNF152, NAV1, ARHGEF26, SERTAD4, RBBP8, SLC9A9, IGF2BP3, TIAM2, COPS4, IFTAP, BABAM2, TRERF1, HS6ST1, ARHGAP6, RALB, TULP4, GPR141, ZNF704, MAST2, AGR3, GSPT2, TIMP2, SLC1A2, MEIS1, RALGAPA2, ATP10B, VRK1, ERAP2, SLC8B1, C15orf62, INTS1, CD36, C3orf52, PDE8B, TXNL1, SEMA5B, DNAJC12, IL12B, GFI1, ALDH3B2, ZBTB47, ATXN7L1, PTCH1, LHFPL6, AOX1, KIF24, PRDM10, NFIA, HACD2, ADAMTS20, JARID2, MID1IP1, RSPH14, ACSL3, CCDC192, HACD4, E2F3, FAM169A, CCN4, NPTX1, CLRN3, NTNG1, CANT1, CABIN1, EMP2, GMPR, MS4A4A, PMEPA1, LEMD3, FAT3, PTPRC, RGS12, TOGARAM2, CFAP20, SRPK2, ARHGAP26, HHLA2, ETS1, LMO2, ADAM9, MAPK13, IRGQ, ANKRD55, DMXL1, NECTIN1, RUNX2, RORA, ITPR3, ASAP2, DYNC1H1, ARL5A, PPIL1, BST1, EVC, PKD1L1, SUN5, HSDL2, EXOSC7, WASF2, ZNF337, FBXO15, ATP8B4, KRAS, ARHGEF25, TP53TG5, ARMH3, C4orf50, SOCS6, MGAT4A, APCDD1, LEP, AGPAT4, N4BP2, ARMC9, HIPK2, TTC13, TRIP4, ABCG1, IQGAP2, MACROD2, RYR2, IRS2, GNB1L, CDK6, IL12RB2, BCL11B, FMO1, GPR33, MARK4, TGFBR2, NPTX2, CAMK2D, GNB1, ACVR1C, TWF1, STYXL1, GUCY1B1, IQGAP3, SRP68, CDKL1, SLC25A24, LZTFL1, FARS2, GHRHR, PGM1, PSMA1, FER1L6, RCBTB2, IL37, B3GNT5, SMARCB1, RBMS1, OLIG1, GALNT2, CHST3, LRRK1, SLC40A1, PSD3, MOB3B, KDM5B, SPG7, FCN3, KCTD15, RGS8, WNK2, DLGAP1, CHRDL1, SMG7, SPP1, KIF2A, DDX46, NELL1, KLRD1, MCM10, KCNN3, SLC22A16, TANC1, LPP, MYO16, A2M, WFS1, DLGAP4, CPQ, MND1, PDE4D, IGFBP3, HIVEP3, KLHL25, METTL4, MAP2K3, CEP68, GRID1, TBC1D9, KPNA3, RAP1GAP2, RNF150, RREB1, CCDC178, EBF1, CDK12, CCL3L3, GGT5, AUTS2, PIGP, ATP2A3, RABIF, STXBP4, SLC22A13, CLIC5, SEC14L1, PIEZO2, PDCD1LG2, ATXN2, KAZN, PHLDA3, VIPR2, ASAH2, GPT2, IQCJ-SCHIP1, ADAMTS1, C1QTNF7, UBAP1, SYNDIG1, PCDH10, CEMIP, CASR, SNX29, IRF2BPL, FMNL2, DPYD, KLHL5, ADARB1, INPP5F, METTL24, UNC13C, PPP5C, SLC5A10, OR7A5, LMAN1L, CDKN3, ELFN2, UPB1, CTIF, FHIT, OR2W3, LRRFIP1, DACH1, CPAMD8, DYDC2, LAMP5, DNTT, CCL26, SAG, CD247, GPBP1, RAG2, TNS3, FOSL2, RGSL1, EHD4, CRTC3, COBL, CFAP61, PLXDC1, STK3, SRSF3, CHRNG, PRMT7, MTMR6, ZCCHC17, FGD2, GRAP2, UBE2G2, ZNF484, NKD2, IQCE, MYL12B, FLT1, ACACA, F13A1, AMPD2, TMEM63A, RAPGEF1, TENM3, FAM81B, MCF2L2, ZC3H3, SERPINI1, TESK2, IKZF2, CYTH1, DERL1, RTF2, CREB3L1, CCND3, TBC1D1, ID2, KIF26B, RUNX1, TNK2, FBXO45, SARAF, FAM110C, GLYAT, ZCCHC14, FGF19, DIAPH3, DCAF4L2, ANXA4, AUH, AKIRIN2, ZNF596, KCNJ6, RPS6KA2, HABP2, ABCB11, AMPH, E2F7, RGS9, SPMIP7, LBR, PRPSAP2, PCLO, MTHFD1L, THY1, MYO18A, MAF, SEC61B, KCNQ5, ABCA1, CACNB4, SPAG1, HBS1L, IQCK, PALLD, TMEM144, SLC36A1, DNAJC24, FAM168A, MAN1C1, APP, PDZRN3, PIK3AP1, CATIP, VASH2, FLVCR2, TNFRSF18, PIR, CALCB, RORB, FBXW8, TTC7B, TBC1D2B, TPH2, CAMK1D, LDAH, DLG2, CCDC85C, KIF12, MBD2, CLEC11A, CGNL1, GRIK1, SNX30, IFT80, WASF1, INTS13, GLYATL1, DTNBP1, USP49, APBA1, CCDC12, SMIM3, WWC2, NCK2, SOD2, PPP1CC, ANTXRL, ZNF488, CXCL8, PTPRJ, FBP1, MACF1, AFG2A, TSC22D1, SYNE2, CLINT1, UBE2O, DNAAF9, ALG10B, DISC1, PKM, INPP4A, PEX26, PLEKHG4B, ARHGDIB, DIS3L2, PALM, NF2, MAPT, SPRED2, HSD17B12, OR2AJ1, DCAF1, ANKEF1, RAD54L2, CIMIP1, MEF2C, MSI2, ZCCHC2, GSS, SLC6A11, IGFN1, ST14, GSDME, MYH6, AIFM3, NKX2-3, GAB1, ENPEP, TNFSF11, CTNS, RAMP1, ASCL5, SHISAL1, URB2, LEF1, ELF1, ELK1, SLX4IP, WNT7B, MEX3C, LRTM3, BLOC1S6, TRAK1, CACNA2D4, TBC1D5, LHFPL3, ADGRD1, NFATC4, ZFYVE26, BRMS1L, ACO2, RIMS3, NREP, TPD52, CRADD, TM7SF3, MRPS27, CISH, TMEM130, MED27, GDPD1, TRPM6, PROS1, ADCK5, KCNK9, NEK7, HGF, EHBP1, METTL6, CFAP46, GSTM5, BEND3, CYP46A1, ITPR2, GLO1, CLDN10, LY86, RNF144B, CX3CR1, DYM, ZNF862, ST6GALNAC3, ST8SIA5, RIN3, ATOSA, EPN2, MYH13, JPH3, RYR3, ARID1B, RRM2, ASCC3, ZNF608, MYRFL, LAMP3, CACNA1C, TMPRSS13, MYLK, KCNJ2, SAA4, DNER, KATNBL1, PIK3R5, PTPN2, FFAR2, SPEF2, ZHX2, PTMA, RASAL2, TMEM232, RANBP3L, FXYD2, KANK1, MYH15, LMF1, SGO1, VPREB1, NLRC5, GPD1L, TUBGCP3, SCEL, MUC4, TNFSF8, SNX13, NFASC, FTH1, CCM2, ZKSCAN4, CRIM1, GRIK2, TMPRSS3, RAG1, BRF1, CACHD1, MEGF11, CALML6, SKAP1, SSX2IP, CPA6, ZNF730, CCNG2, PDE4B, SFXN5, DMPK, YES1, TNFRSF1A, ADPRHL1, TMEM37, HRK, SMAD1, ZXDA, UBASH3B, DNAJB12, TSSK4, LYSMD4, SMARCA2, MGLL, NEUROD4, MRPS6, RFX8, ZBTB7C, APOBEC1, ADCY9, SLIT3, CDKN2C, PMCH, IGLL5, YIPF1, DMD, NRF1, RHOBTB1, NRG1, CAPSL, CCNA1, ISG20, RAB28, HSPG2, SPESP1, AGR2, PLEKHA1, KCNIP1, PLAC8, ATP6AP2, CFAP251, FYB1, WDR49, PLCL2, POU2AF1, SPCS3, CDC42BPB, FRMD5, AOPEP, MICAL3, MYT1L, EPHA4, NXNL2, CDK5RAP2, BSPRY, ADGRA3, GRIN2A, DERA, SIPA1L2, SGCZ, HHAT, ANXA3, RSAD2, MYO1C, MTA3, CCSER1, USP44, DDX18, DMAC1, CLN8, KIF6, ZNF341, AFF1, SPIN1, DCAF12, ARHGAP12, AMOTL1, C10orf143, PLEKHG1, S100B, KCNMA1, ERG, JAG1, AFF3, CD28, ODF1, RGL1, HTR7, GNAZ, ALPL, GOLGB1, FRK, CKAP2L, RUBCNL, RPIA, UNC5CL, COL1A2, EVI5, DNMBP, RASGRP1, TANK, HLA-DMB, SNTA1, IPCEF1, GCNT1, ADAM23, SH2D4B, TMTC4, XIRP2, MPPE1, MORC1, NPL, GRPR, SPMIP2, PGBD4, PDIA5, KCNV2, ABHD12B, ANKRD30B, LIMCH1, NHSL2, DCUN1D1, ABCG2, SLC38A6, HCRTR1, PIK3R6, FLI1, PHLPP1, TRIM58, DPH5, ADAM17, ARHGEF4, ZFHX3, CCL4L2, ZNF423, SULF2, UBE2E2, LANCL1, SEMA3C, DNAH17, MANBA, CD99, SH3RF3, SIAH3, PRKCA, PRELID2, RPAP2, KIAA1217, WDR7, EPB41L1, ENPP4, PPCDC, APC, ETV7, FRYL, FMN1, GNA15, B3GALNT1, FGD4, MAT2B, ATG101, EGF, CD226, KLHL6, CNTLN, ZNRF1, EVA1A, DEPTOR, STON2, MOV10L1, MTMR1, ADIPOR2, CDK14, PRC1, BBX, ZNF106, JAML, CPED1, TMEM161A, ACSS1, STC1, MEX3B, MAGED1, OTUD1, SIK2, SLC2A14, IKZF1, COL24A1, RFX4, ADARB2, MIIP, RBFOX2, C2CD2, PTPRD, SLC10A2, ZC3HC1, PBX1, MYO9A, ST3GAL3, SPC24, OXGR1, TAF15, TEAD4, PLCB4, PAPOLA, CPT1A, GPR12, CSNK1G3, ADK, MAGI2, XRN2, ARHGAP15, EGLN3, STAC, INSYN2A, TRIM2, GADL1, GRHPR, BCAR3, WDPCP, DNASE2B, ITM2C, SYTL3, MAP2, VPS13D, ST8SIA1, ADAMTSL2, TGM6, DHRS9, TCF7L2, COL25A1, RRBP1, NABP1, ONECUT2, NEGR1, HDLBP, GRB10, ZNF462, SAMD12, FAT2, MYBPH, ARHGAP23, ADGRF1, RBMS3, ANGPT1, RFC3, SLX9, WBP1L, PTPRE, HOMER2, MRPL46, KIAA2012, KLF6, SPRY2, CLEC4C, BMP2, ST3GAL1, LCN15, TRIM29, QDPR, CHLSN, ERGIC1, RASAL1, FBLN1, FOCAD, KIF14, MC5R, TRAF3IP2, TUBB3, SLC16A14, VEGFC, MAPK10, IPO9, RERGL, DUSP15, TPM1, KLRC4-KLRK1, CMTM8, FNDC3B, PHF20L1, TIFAB, RIN2, TRAPPC9, INPP4B, NUB1, DRICH1, RNF4, KANK2, CC2D2A, TDP2, TPO, INSR, CORO1C, DIP2A, GADD45B, MCCC1, ALPP, FBXO25, FADS2, YLPM1, MS4A6A, AMN, MRPL40, TSNAX, FOXN2, MYADM, TDRP, FBLN2, SPIDR, BACH2, FAM174A, JAKMIP2, MECOM, MS4A4E, KIF4A, UBE2L5, NUDT3, CCR5, GPER1, CBFA2T2, GP9, FRMD4B, LPCAT2, PACSIN2, BCL2L11, KLRG1, SLC1A3, WDR48, SLC14A2, TMPRSS15, ANAPC1, SEMA6A, SRP54, HIP1, EIF3G, CIMIP6, CUX1, TRMT9B, DCANP1, SBF2, SDC3, STIM1, KMT2C, BIN1, IFNB1, DAB2, MYOM3, OR2S2, FNIP2, AHI1, PDE11A, SGO2, ZIM2, F2R, RHBG, CCL4, CAPN14, STS, CLASP1, ORC6, ISM1, TSPAN9, COL4A2, HDAC4, TTLL11, ALPI, TMEM87A, TOX2, NEIL3, CLUL1, WT1, GPATCH2, PLXDC2, GAB2, ATP11A, SND1, AREL1, DEFB131A, WDR86, PRKCE, FAT4, SBSPON, NOLC1, CCR3, ANKRD50, MNS1, PUM3, FBRSL1, PIGK, CCDC13, DST, IPO11, CARS2, ZNF486, ETV6, NPTN, NASP, SMYD3, SFMBT2, NOS1AP, TSPAN18, UBIAD1, CD38, DCLK2, CERS6, GUCY1A1, DRC8, MAP7D1, SLC16A9, TERT, SPATS2L, LIMS2, USP6, CCDC146, SLC22A11, LTF, FAM120A, KCNK12, KDM4B, RAPGEF5, STEAP1B, TNR, TMEM121, LRCH1, BCO1, ANKS1A, SLC8A1, ELFN1, FAM163B, KLF10, VPS13C, KCNS3, TMEM174, RNF8, CAMSAP1, TIAM1, GINS3, TOX, BCL2L10, GPRC5B, FANCC, USP43, KCNH3, SEC62, MMD, KRT13, ATP8A1, ROCK2, ZC3H12C, S1PR3, ZNF609, ARHGEF2, MYB, FBXO30, IL7R, ST3GAL2, TBC1D13, SUGCT, BHLHE40, EPS15L1, AMPD3, EPDR1, FAM81A, PLCG2, IL16, MPRIP, ANO6, CCDC187, SEC24B, BANP, DNM2, SWI5, COL23A1, CLPB, KCNJ12, PELI2, BTBD3, PABPC3, SSH2, RECK, CEP250, HHIP, PDXDC1, ADAMTS18, TLE1, ZFP90, MSL3, EPHA7, MAP2K5, DAPL1, RXFP2, GLI3, DAAM1, RAB17, MLKL, DSG2, COL5A1, ARMCX4, PTPRG, NUP160, SRPX, LRBA, ELOVL6, MPEG1, CCL2, DPM3, BAIAP2L1, LTBP2, BCR, TNFRSF21, DNAH14, USP46, PSD4, TM6SF1, MYOM2, FURIN, JUP, SPTLC3, PIWIL4, C19orf81, C12orf75, ANKS6, C4orf36, AMZ1, CMTM7, TNFRSF13B, AK5, OR5AN1, CDH17, PLP1, COP1, PPIP5K2, AICDA, TINAGL1, BIK, HS3ST3B1, PBX3, TMEM242, CLEC1B, SERPINE3, ZNF695, MTRF1, LRIG1, ARRDC4, SH3PXD2A, RGCC, CCDC182, CYP27C1, YBX3, DNAJC1, IL10RB, PIK3CB, PRUNE2, NAALADL2, E2F8, ZNF280B, CARMIL1, SLC12A7, RELL1, RASL11B, CASP7, SNCA, LGR5, CCSER2, GPRC5C, LCMT1, RNF144A, FBXL5, SLCO3A1, GSE1, MAPK1, ALDH3B1, MLEC, FOXN4, SPTBN1, FLT3, ADGB, SLC9A1, DOCK6, PDGFD, RASSF6, SOX4, NAPEPLD, PAFAH2, PCYT1B, CDH1, RBPJ, RASSF2, TMEM41B, TBXT, VAPA, ETS2, ZFP2, MBNL1, CSGALNACT1, PTGER2, SUB1, CCDC30, IL4, CCDC191, MAP7, GLYATL2, XCR1, TCF4, PLCB1, SHANK3, AAK1, CCDC24, ST18, ADGRG1, RNF217, RHOU, PXK, FCN2, C2CD3, COX10, PIM1, C16orf78, CASD1, PDGFC, POLR2F, TMEM243, TBC1D22B, UCK2, SSUH2, ITPRID2, DOCK9, ALDH18A1, MYO3A, SLC43A1, GRK7, MAL, SVIL, CUEDC1, NR5A2, PLEKHA5, STARD13, ALMS1, XYLT1, COL9A3, NT5C2, PRKCH, RAPGEF4, UBR2, KL, ATG4C, SWT1, FBXW10B, MSANTD3, CRYM, PHYHIPL, PPARGC1B, WDFY2, MTCL2, SCMH1, NRGN, NR1D2, HMGA2, DAP, CDC14A, RASGRF2, TMEM236, PDE9A, SNTG2, CWC15, DLGAP2, NTF3, VLDLR, PPP1R14A, TTC7A, KIF21B, ZRANB3, SNTB1, ADTRP, MEF2D, CPNE5, TG, DEPDC1, B4GALT2, UPK3A, ABLIM2, ARHGAP10, PADI4, PCNX2, VWF, TCL1A, SIGLECL1, CABLES1, DIO3, GABPA, ZFAND3, HMCES, ZNF804A, SPRY4, RAD18, PGM2, STK32B, PPM1L, CAPZB, CYTH3, PAG1, PSMD14, CMPK2, GMDS, SPACA9, KLC1, PPP2R5C, ANKRD33B, SERINC2, BRINP2, SLC4A10, SEMA3A, CHN2, FAM47E-STBD1, TNFSF15, CKS2, LMTK2, OR13G1, LIN52, SGK3, AGBL1, DGKD, OXTR, CSRP2, PLEKHG3, TNPO3, HADH, GNA14, MAP1LC3C, TUBB6, CXCR4, ZFPM2, MAD1L1, FAM120B, SMARCA4, SDHAF3, XXYLT1, GAS7, POU6F2, KLRB1, PLEK2, INO80C, GPR137B, RNF2, PITPNM2, LFNG, DIPK2A, PARD3, KIF16B, PUDP, STIM2, HDDC2, SLF1, LNX1, FOXE3, SH3BP4, COLEC12, NCALD, NATD1, ALDH1A1, PRKCG, SLC35A1, VWA8, ERC2, SLC35G4, MEPE, RANBP3, ZNF280D

Column: 41467_2026_75364_MOESM12_ESM.xlsx-IgMonly-Unnamed_8
Genes (1683): RBM17, TLE3, SLC4A8, DNM3, GNG7, SMARCB1, MRPL36, ATP9B, KDM5D, CEP83, ZC3H18, GNB5, NCOA4, TANK, DHX35, DLGAP4, CEP104, CAPN7, PTP4A1, SLC9A1, MYO1D, ASAP3, CMYA5, STIMATE-MUSTN1, MX2, TMEM131, FCGR3B, PTPN12, HTT, H2BC26, YARS1, COG6, CADM1, SORBS2, NCAPH, PLEC, PILRB, ATP10D, HDAC10, SAMD4B, ABCB11, ATP6V1G3, MYO1G, BIK, ZWINT, ELMO1, MYO9B, SMIM14, KLHDC4, G2E3, NCAPG2, TMEM163, CYRIA, DEPDC5, RHOH, CREBRF, CACNA1C, NKX1-2, NEXMIF, RFX1, UEVLD, PHACTR2, MAP1B, THEM4, USP45, ZBTB7A, C21orf91, POPDC2, CAV2, SETD4, SH3RF1, TAS1R3, UNC93B1, HIP1, AK1, NSMAF, ENOSF1, EFHC1, RANBP2, ACSL5, XPO5, PKIB, DYNC1H1, SMARCAD1, GRHPR, AFMID, STIM1, TULP4, POLR1A, SCRN1, ITIH5, CPED1, FBXO32, HSPBP1, CARD11, EIF4G3, SDHB, IL12A, VPS13B, CDH1, TET1, DPF3, HOOK2, OSBPL10, IL19, C2CD3, ZFAT, CCL1, BATF2, AP3M2, DENND3, ELN, ZSCAN21, RAB39A, SRGAP2C, MTMR12, EXOC2, ASCL3, IGSF9B, CYB5B, TNKS, PTPRJ, TESC, LARS2, BCAT1, MFAP3, NETO2, EPC2, NOC3L, SDE2, PXDNL, ACOXL, SESN3, CLIP1, DLGAP1, APBB1IP, RHBDD1, SUN1, SYTL3, POLR2B, RSPH1, IL12RB2, MRRF, UBR2, EPS15L1, RBM33, PLCG1, MYO5A, CSF2, GPD2, CCDC91, TMEM235, XYLT1, PAX5, KRAS, MOB2, FAM149A, DENND1A, PARP15, NTNG1, PRR5, PARP1, ARHGEF3, ST6GAL1, PIP4K2A, CAPN10, GDI2, QTMAN, TRAPPC12, FGF12, PPP1R16B, SDAD1, MATR3, RAP1GAP2, AUH, ARHGAP31, ITGBL1, THAP3, SLC25A37, WDR17, MSH3, CCDC88B, PRKD1, SMARCA2, RPTOR, ITGAX, SIAH1, DNAH7, TNFRSF13B, COTL1, TSLIG1, USP7, YWHAZ, MAML2, SNX8, RFTN1, CNIH1, GINS2, STAT3, SUGCT, CD200R1, ZDHHC6, POU2F1, TEX13C, LRRC9, TGFBRAP1, ATP1B1, MSC, TBL1X, SUPV3L1, TMEM106B, SLC46A3, KLHL6, NEK6, CLIC3, KLHL11, ALCAM, PHF6, TKT, CDKL1, SSH1, RAB11FIP1, SOX11, FBXW2, ILF3, MGAT4A, MEF2C, F2R, RASA3, MPP7, ITPK1, STARD13, HERPUD1, RNF111, CXCR3, TLK2, GPHN, SCML4, ZEB2, SCAMP4, LPP, BCL7A, TTC38, POU5F1, IFNAR2, BMP3, DNASE1L3, CBX5, DAB1, TOR3A, ZZEF1, IDI1, EHMT1, ZFR2, SNX1, GLUD1, IPCEF1, PRTFDC1, LRRK1, TTBK1, RNF40, TGIF1, PDS5A, FRMD5, NFATC2, TRIO, IGF1, CD53, BIRC2, ELOF1, HIPK2, CAPZB, THADA, NCOA3, STAC3, LIMS1, CAMTA1, ITPR3, DGKG, AMIGO2, SORL1, WDR18, AGO3, NDRG3, HSD3B1, TGFBR1, NOTCH4, ITGB1, AMFR, ZFHX3, TTN, NCOR2, GSK3B, BACE2, CLEC16A, SARAF, CPM, ZNF367, IRAG2, SLC16A4, CCSER2, MNS1, KIRREL3, SCAF4, RALGDS, ZFPM1, POLR2F, APOLD1, SRP68, ARHGAP18, OPRM1, DSCAML1, LIMK1, HIBADH, LAMA2, FOXK1, NEMP2, RPS6KA2, ANK2, TRIP12, ACTB, GALC, FBXO36, ARHGAP22, TEC, RANBP3, RUFY4, WWP2, PEBP4, ZHX1-C8orf76, RPA1, RAB11A, CHN2, MGA, CDC123, OPN3, VWA3B, DYNC2I2, TNIP2, MYO1E, TM9SF2, B4GALT5, RASGRP3, SPIRE2, BPNT1, NRXN2, SNX13, NEDD9, HSPG2, RIPOR3, NOSIP, CHST10, STAMBPL1, MGMT, RNASEH2B, SLC38A1, TRPV1, NELL2, HECA, NAB1, NRROS, TNFRSF1B, PIK3R5, TOPBP1, HS3ST1, VAV2, ISL2, FBXO10, LAX1, DCTN4, ZBTB32, NRDC, MTSS1, PRKCD, TANGO2, CCDC112, TBC1D1, UBE2D2, SHKBP1, BUB3, FBXL20, MNDA, ZEB1, TBL1XR1, SKAP1, ARHGEF37, C16orf54, RALGPS2, CSGALNACT1, CALHM3, ADRA1B, SASH1, CEP170, DUSP16, CDK14, PTPN18, HERC2, PUS10, STPG2, DGAT2, CNTN6, PDCD1, SDC3, CTR9, ITSN2, KIF21A, KNTC1, CYRIB, EPHB2, ATF2, PPP2R5C, DST, CRTC3, GRM5, CPLX1, KLHL5, MRPS6, HELZ2, BCAR3, BFSP2, SMPD3, MED13L, MAN2B2, MSMB, HDAC8, U2SURP, ITPR2, RNF144A, PABIR3, SLC36A2, RALGPS1, ABCA3, CCR5, UBE2V1, OR4S2, CTIF, ERC1, ETV6, ATG10, TULP2, LYPD1, DIAPH1, SYNJ2, TBC1D5, ZNF532, GPT2, ARIH2, NEO1, PLAC8, PPP2R3A, AOPEP, MDGA1, BATF3, DEPDC1, KCNN3, FNIP1, PDHX, NEDD4L, PLEKHM2, P2RY8, CNOT4, SLC16A1, WDFY1, PTPN2, FER1L6, MTCL2, CBFA2T3, AP1G1, PAG1, TPST2, SETBP1, GLRA2, EIF2AK2, CPEB3, TNIP3, DUSP4, CAPRIN1, PCDH8, SFRP2, KCTD12, NFIX, POLD3, PRKAR2A, UBE2I, CEP15, ST6GALNAC3, JMJD1C, SLC34A3, RPH3AL, FER, SCLY, LRIG2, NFIL3, CKS2, TNR, APLP2, RALGAPA2, DOK7, NUGGC, SRC, TMEM131L, SH3GLB1, KIF1B, RAC2, PCNX1, FA2H, TRAPPC9, PXK, MINDY3, CIP2A, CIMAP1B, SLC9A9, IRF2, PPM1E, RHOQ, QPCTL, ZNF691, STK3, CXCL13, R3HDM1, PGS1, CPAP, RBM47, CBLB, G3BP2, HTRA3, AGK, DHRS7, MSI2, FRYL, CLCN7, NIBAN1, TMPRSS6, LEMD1, DOT1L, CHCHD3, RNF11, CALHM1, HIVEP3, FUT8, ASIP, USP48, SPATA13, CSF2RB, PRICKLE2, DLG5, SUSD1, ZMAT3, CD86, PDXK, TMEM108, ERCC6, GNAZ, MSL3, CCDC71L, GPR107, ARL14EP, VPS13C, UCK2, ZC3H4, SLC7A11, UGCG, PCID2, CLIC6, SLC30A1, GNB3, WDR93, STK35, GRB2, PLIN2, MAPT, RELB, PCDHGC4, DENND4A, MAEA, GGA2, ZMIZ1, VDR, UBE2R2, WEE1, HRK, SAA4, ADD1, PDGFD, MED14, AFF2, OPA1, HEXD, PRKDC, NEBL, STOM, NCBP2, SSPN, STK38L, ZSWIM9, MTHFD1L, PDE8B, UPF1, TSPAN18, RAB8B, MLLT1, TNPO3, SLFN12L, GRM8, TRIB3, TMEM273, ONECUT1, USP34, CDYL, PRC1, SPON2, ALDH18A1, KRTAP5-3, CYB5R2, DTHD1, PPM1B, AZIN2, MBP, ABTB2, NEU4, AUTS2, CPSF4L, EHF, ODAPH, ILRUN, XRCC5, SLBP, NISCH, ELK3, BEND4, TSHZ1, ENTPD4, SLC36A1, MYLK2, TMED7-TICAM2, TMEM165, HSD11B2, CDK5RAP1, ADAM17, COA6, RNF130, TBC1D7, EVA1A, PPP1R17, CD226, LOXL2, BLM, FYB1, PCBP3, PDCL3, MPRIP, MAP4K3, RGS20, MAP3K7CL, CAND2, SH3KBP1, ZNF106, STEAP1B, DRG1, IL2RB, RBFOX3, PPCDC, TMTC4, BPTF, NF1, PDIA5, CELF2, MADD, COL16A1, RILPL2, MMD, ELAPOR2, GPR55, EHHADH, LRRC8B, SLC44A5, KRT5, GABRP, CHL1, NLK, CYTH1, RASGRF1, TRPV2, ATP13A1, SP140, LRR1, DNAH17, FCRL4, IL12B, CEP192, CCL26, MRPS9, PRR4, NKAIN3, PIM1, LDLRAD4, CSH2, NYX, LARGE1, NT5C1B, GLI3, HCAR1, AKAP13, DOCK2, JADE2, CTSC, PPP3R1, GAP43, CD1B, MAPKAPK5, LARP1, CD247, POLK, ADAMTSL3, SZRD1, NPTN, LCN15, DESI1, CDK12, INPP5F, HDAC4, ADAMTS19, ANKRD28, BTN3A1, PTP4A3, SCIMP, PNISR, TOR4A, VWA5B1, OSTN, MBNL1, IFT81, DTNB, RXRA, PRDM15, AK8, SLC37A1, KIF16B, INTS3, UGGT1, TMEM178B, PLPBP, PCDHGC5, UPF2, CAPZA1, ARMC3, CDKN2C, TSNARE1, SGMS1, CARS1, CD101, PDIA6, PECR, MGAT4C, SCAPER, RLF, GPC3, ZBTB46, KSR1, IL21, TIAM2, INHBA, MEF2A, SPMIP2, FOXP1, BCL2L10, PTPRB, SPMIP3, DYRK1A, KIF14, SLC11A1, RABEP1, CLCN1, SAA1, HSBP1L1, ORAI1, PLA1A, HMBOX1, ANKRD40CL, SLC14A2, ITCH, NSF, ST6GALNAC4, CAPN2, NUP210L, DUSP12, MAP3K8, FGR, RBPJ, AGAP3, MB21D2, PPP1CC, NINJ2, ESR1, KIF5C, MAST4, POLE4, SDS, NAV2, NAXD, CDK17, AP1S3, IMMP2L, ZBTB38, SYK, KDM2B, TANGO6, SLC25A17, PALM, GALNT10, ARID1B, MCOLN2, WSCD2, GPR25, CIMAP1C, BHLHE41, RAB3GAP2, GTF2E2, RAD23B, HIVEP1, NIPSNAP3B, CREB5, PDCL2, PDE4B, LMAN1L, TENT4A, NELFB, IFNGR1, SRD5A1, RORA, INSIG2, C17orf75, STARD3NL, TET2, MTDH, SYNE2, PTPN1, LGI4, PPP2R5E, GMDS, ALOX5AP, DTD1, ADAMDEC1, PDE2A, MCU, TOX, CDC16, PLA2G4E, RAB11FIP3, ATL2, GPAM, PDPK1, ARID5B, MAPKAP1, JAZF1, RABGEF1, TCFL5, C22orf39, USP12, VRK2, PIK3R6, PRDM2, USP32, SUB1, SH3BP1, TET3, UBE3C, DIP2A, ARHGAP24, ANKRD36, GGA3, MYBL1, DIAPH3, TRPV3, SYT1, NPLOC4, CEP20, ANXA6, DCUN1D1, ZC3H11A, FERRY3, WARS1, SMCR8, DPH1, MSANTD1, ADCY3, ATP8B1, GPATCH2, ARHGAP19, OSBPL2, SRCAP, DYNLRB2, DNAH8, MGLL, DLG2, LRP5, ADPRHL1, COL4A2, BLK, LYRM4, ABAT, STMND1, DHTKD1, IL1A, ST7, SBNO2, PCYT1A, FCER2, DNAJB6, SLC39A9, ABHD17B, PEX26, ZNF623, TEP1, SMYD4, FAF1, GNL1, CORO1B, WDR37, GCN1, MAX, KLC1, RBBP4, TNFSF9, BLOC1S5, KCNQ5, OLR1, SMOC2, TSLIG3B, GZMM, CD80, SLC7A7, USP39, SPANXN4, HMCN1, TFEC, ARHGAP25, PUS7, GRAMD1B, PCED1B, AOC1, SAE1, SEC14L1, GAS7, SLC25A46, GM2A, UST, SLC1A1, SPECC1L, FIS1, TNFRSF8, MAJIN, BCAS1, MBD5, RPN1, ANKH, UBL3, FXR1, BICRAL, CBLN2, NAMPT, CELSR3, IP6K1, MGAT3, SUCLA2, ISCU, SLC12A8, MYRFL, FIG4, SAMSN1, CDYL2, STAG2, LMNB1, ELOA, STK17B, ZMYND8, HCK, GPAT4, HSPH1, BOC, SRXN1, UBE2E1, C2orf92, DPH6, BICDL1, FGF22, SEMA7A, IWS1, STRIP2, GDPD5, RBM5, MYPOP, INTS9, M1AP, ZFAND6, ANGPT4, HSD17B12, ENDOU, CMIP, DCPH1, TENT4B, SEC24C, ABCC8, WDR81, JDP2, ENC1, PRKAG2, FHDC1, PEAK1, ABCC1, RUNX2, SLC23A2, MLKL, TMBIM1, GFOD1, FBXO34, SLC39A12, VGLL4, PRX, MEGF8, KIAA1755, MED29, GLYAT, DOP1B, HADHB, ABHD8, TRPC4AP, FAM81A, SYT12, SCHIP1, SPOPL, DYNLT2B, DRC11, NFYC, ALDH3A1, CMTM7, TERF2, RAD51B, PTCH1, DNAAF2, NDUFAF6, LIAT1, OSBPL11, NSD1, OGDH, DHRSX, VAV3, MIIP, PSD3, KMT2A, PROX1, ST3GAL1, MAPK8IP3, PLXNC1, MRPS18A, ZNF33A, SH3TC1, CDCA4, THEMIS2, IL2, PRAG1, RAD51AP2, SLIT3, ZBTB17, SLC10A2, METTL6, FAM167A, RNF150, ACADM, DOK3, POU2AF1, ATP11C, TARBP1, ANKHD1-EIF4EBP3, INTS7, SUZ12, FARP1, RASGRP1, CUL3, RABGAP1L, ABHD6, TMEM184B, DUSP19, TRMU, WASF3, PKIG, MEAK7, SPNS2, PREX1, MEMO1, LARP4B, RAPGEF6, SUSD6, FGFRL1, C1orf174, PBX4, TACR1, MAFF, HMCN2, TRAF2, CDC42EP3, KAT2A, TTLL1, EPS8, LRRFIP2, FGFBP1, SEC23A, IL6, RPRD1B, SLC60A1, USP22, MRPS27, CNP, PIGT, ASAP1, ARID3A, CYFIP1, KRTAP5-2, SLC37A2, DHX34, SDCCAG8, C8orf74, ZBTB20, TGM2, GPM6A, TUBB4A, CDV3, HSF2BP, TRIB1, ICA1L, RND1, SOX5, GPR179, XKR6, CYFIP2, ARHGEF10L, NRP1, INSR, ITGAE, UMODL1, TRIM8, SLC39A8, GTSF1L, BORCS6, RNF216, GAL3ST2, USP6NL, ATR, IRAK2, LSAMP, NLRC5, WSB1, LMBR1, TSC2, XIAP, HS3ST2, TRMO, CEP85, SHPRH, ARAP1, DSE, TGFA, STK39, CFAP299, BFAR, CORO7-PAM16, MCAM, CACNA1E, MAFB, ADGRB2, MICAL3, FUCA2, MRPL44, RAB31, CLDN23, CFAP161, CHD6, EDN1, ACP3, UTY, GTF3C6, PHF2, DOCK10, LEP, SEMA4B, BCL11B, SIGLEC6, LMTK1, RERE, CCNE1, UBIAD1, IKZF1, SLC35E2B, IL5RA, PNMA5, GTF2H3, LMCD1, MOXD1, SRCIN1, GRM4, TTLL2, HKDC1, DDX59, CLPX, SEL1L3, LPCAT1, CD83, ARHGAP42, ZNF516, ZFP90, NIPA1, SGCD, ANP32B, COBLL1, FAS, RPUSD4, CDH13, KIF13A, TUBB6, SEZ6L, PPP3CC, DIAPH2, PDSS1, PRDM1, CKAP4, AMY1C, ADGRL3, SND1, SGPP1, NEK7, PLEK, DLG1, GATAD2A, ATXN1, CD70, CCL22, FMN1, CCDC146, KLF12, SLC15A4, TRIOBP, PITPNC1, ANXA2, ZNRF2, CELSR1, CACNA1A, VMP1, AKIRIN2, TMCC1, RABGAP1, NPL, SIAH2, NIPAL2, RHOT1, SLC41A1, FMNL2, BCL11A, LONRF1, CTCFL, PDCD1LG2, RUNX1, TRAPPC10, PFKFB3, FBLN7, ANKMY2, UBAC2, C3orf80, IL6R, AGTPBP1, HTRA4, NBEAL2, SULT2B1, IHO1, SEC61B, NEK10, RUNX3, TRAM2, EBF1, DAP, SH3BP5L, EFCAB10, COQ2, STK24, HCAR3, ATP12A, PPP1CB, CCSER1, ATP9A, PTPRN2, ANKLE2, COL4A3, LCLAT1, TG, LYST, IKBIP, CHRNA1, FHAD1, H3-5, GPR15LG, TCF3, MAP2, BACH2, RBM26, MED15, XXYLT1, MAPK1, COP1, ZNF695, APH1B, SGK1, LACTB2, LHFPL4, IFT54, SNX29, JAK1, KDM2A, USP9X, FAM20A, RAPGEF1, GMPR, NEK2, SCAF8, C8orf33, STK17A, ADAM19, AMPD3, PCDHGA12, SIRT3, ZNF407, MAP4K4, IST1, MARK2, NDUFS5, CDC42BPB, MYH13, AIM2, GANC, SMIM9, NOP58, PTAFR, MKI67, CAMK1D, ADAP1, CYP51A1, TMCC3, GRIK1, CNBP, SENP5, RABIF, RNF8, RNF38, USP37, KBTBD8, EFL1, PDS5B, RABL2A, TP73, ST14, TAF1L, DAP3, ERI1, LAMP1, RP1L1, CALD1, MYH9, EFR3A, TRIP13, SLC25A40, SGTA, KIF3B, CAP1, GSTO2, CAMSAP2, TRPS1, PPP1R3G, SH3GL1, MYLK, NSMCE2, PLPP3, TCF4, AP3S2, RTF1, C7orf57, ETV4, SLC35D4, PAK2, WNT4, USP38, RBM46, CELSR2, FBXL18, SNTB1, XPO6, ELP3, KRTDAP, TBCA, UBTD1, HAAO, VOPP1, ATP2C2, KLF2, DAAM1, BMPR1A, EPDR1, C10orf71, SPCS3, TLN1, CENPU, SLAMF7, CFAP69, PADI2, BTNL2, AKAP11, TOX2, SORCS1, KIF18A, TIGD3, RBPMS, AHR, ENPP2, CACNA1D, CFAP61, TYROBP, LRRC20, TRPA1, ASMT, LMX1B, SLC6A9, NAPG, ORAI3, HOXD3, PSPC1, RYR1, RGS2, FIBCD1, GALNTL6, VPS53, KCNN4, SMARCC1, DENND1B, ADD3, POU2F3, CACNA1I, PTGES3, CDHR1, ZNF831, ZNF697, TEX14, HDIP1, RMC1, BCL2A1, CDH23, TMIGD3, GLRA3, TLE1, GRID1, UBE2K, ART3, RNF220, SART3, JADE3, ARID2, RUVBL1, PMAIP1, KYNU, FBXW8, CCDC50, ATG5, ALPK1, SLC22A15, CEP162, OSBPL3, BCL2, TVP23A, RIN3, WNT16, BMP10, TBKBP1, GBA1, DAPP1, CD200R1L, TMEM154, ANO6, FCHSD2, SMCO4, TRERF1, PNPLA6, BHLHE40, INTS13, TFRC, PUM1, RNF4, SMG6, CFAP54, CCDC34, ST3GAL5, CENPM, TLR10, FRA10AC1, MRTFA, XPA, OPRL1, NCBP3, SRSF10, TAOK3, CLVS1, MAP3K5, TENT5C, AMN, MDFIC, ANKRD37, SNRPD1, RFC2, CD164, ARHGAP17, BIN1, NUMBL, BPGM, TUT7, LMNB2, GHRH, AZIN1, FLACC1, C1GALT1, CLDN10, PLCG2, MARK4, JAM3, TNFAIP8, CSNK1G1, FNBP1, ALPK2, FOXN3, ANO7, CD58, TRAK1, CLHC1, RPN2, ELK4, PACSIN2, ABCC4, ARHGAP11B, TMOD3, PIGU, CHST11, ST8SIA4, KLK4, MT1B, EGFR, SMIM20, OTULIN, COA1, SCARB1, NVL, GRIN3A, WDFY2, RFX2, TBC1D10A, SEC11A, ARMC2, METTL27, ENTPD1, COMMD4, YLPM1, PHKB, CLUH, CFAP221, MANBA, TBC1D20, ARL5A, AGBL3, CD2, BCR, GRSF1, DDX10, DPH3, EEF2K, SNX25, CFLAR, MTA3, FAM3C, MIB1, ANKRD24, RNF34, PPFIBP2, LYN, KCNN2, ANK3, ARHGAP45, SENP7, DNAAF10, PRPSAP2, CHAF1A, ACSF3, DDX11, PRLR, ITGAL, INKA2, SMKR1, ARFGEF2, CEP43, TNRC6B, NEURL1, SGPP2, COL28A1, ERGIC1, DRGX, PLAT, C5orf15, FGD4, KMT5A, LRBA, EPRS1, RO60, NAV3, WASF2, MTHFD1, TSPAN3, KIF26B, CDCA2, GGA1, PLA2G10, FCRL5, KDM4C, DEK, BATF, PRNP, CCNG2, LITAF, MEIKIN, ZNF395, UPP1, FARS2, KCNK10, SREBF2, CREB3L1, ATP13A3, CD274, PLXNB2, CLEC6A, FXYD4, LRCH3, CASP4, CCDC88C, TTI1, TRRAP, ARHGAP44, PABPC4, PYHIN1, SIGLEC10, MAP3K2, BMP8A, SUSD5, CAMKK2, PLEKHD1, ROR2, PDIA4, MED16, FYN, ERICH3, ZNF683, FCRL2, TIGIT, HNRNPUL1, PECAM1, CD99, ZDHHC4, LRRK2, SIN3A, NANS, UBE2O, MAD1L1, RPS16, MTIF3, IFNGR2, ARRB2, BACH1, LIPA, ANGPTL6, ZFYVE16, FOXK2, GPR137B, CFAP263
